Paper: PMC7131892 (part 148 of 222)
Gene lists read by software from the paper's tables and supplementary files (Rummagene). Names were converted to human gene symbols, whatever the organism studied; row order is not kept.

Column: NIHMS1554664-supplement-Sup_DataSet_4.xlsx-GO_MS_FB-Unnamed_77
Genes (90): ABHD12, ADAMTS2, ADI1, ADIPOQ, AJUBA, ANXA1, APOBEC3C, ASB2, ATP6V0B, BCAS3, BCL2L1, BRIP1, CACNA1A, CACNA1I, CAV1, CD46, CDKL1, CNOT2, COPB1, CREBL2, CYP4V2, EZR, GJA1, GTF2F2, HIC1, HKDC1, HMBOX1, HMGB2, HMGN1, HOXB5, ID3, IFNA17, ITGB1, ITGB4, KCNJ8, LCP1, LRIT1, MAP3K11, MARS1, MUS81, NCALD, NCKAP1L, NR1D1, NRP1, NUP107, OPRK1, PCDHA2, PDGFB, PDLIM4, PERP, PET100, PEX14, PHYH, PIK3R2, PLPP4, PNKD, PNN, POU4F2, PPEF2, PPP1R3B, PPP2R1A, PRELID1, PREX1, PRKACG, RAB1A, RAC3, RAN, RPTOR, RTN4, SCGB1A1, SCN5A, SDHAF2, SDHD, SFRP1, SLC24A4, SLC25A29, SLC2A6, SPTY2D1, STUB1, SURF1, SYNE3, TFDP1, TICRR, TLE6, TMEM65, TRRAP, UNC5A, VPS36, ZC3HC1, ZNF415

Column: NIHMS1554664-supplement-Sup_DataSet_4.xlsx-GO_MS_FB-Unnamed_78
Genes (91): ADD1, ADSL, ANXA2, AP1M2, AQP3, ASAP1, ATF6, BDNF, CACNA1C, CACNB2, CALR3, CASP3, CCDC50, CCNB1IP1, CCT4, CDC42EP4, CDK2, CEP131, CHD4, COA6, CSTF1, CTSG, CYP39A1, DAP, DBH, DLG4, DNA2, DNAJB12, DUS2, ENDOV, ERBB2, FGF8, FLOT2, GAL3ST3, GGA3, GLI3, GLO1, HAUS4, HOXB3, IFNA4, IFNG, ITGB3, LIMS1, LRPPRC, MAPK14, MDM4, MTX1, MYH14, MYO6, NCKIPSD, NRIP1, NRP1, P2RX5, PANK4, PCDHA1, PDE4C, PDIA2, PHKG2, PLRG1, POR, PRDX6, PTH, RAC1, RNF40, RXRG, SH3BP1, SLC12A6, SLC22A5, SLC22A7, SLC31A2, SLC33A1, SLC8A3, SLC9C2, SLC9D1, SMARCA4, SMTN, SOD1, SPEF1, STK3, SUPT4H1, TAF4, TERF1, TGFB1, TNFAIP3, TP53, TRRAP, TSPAN14, TSPYL5, VRK1, WBP2, WNT5A

Column: NIHMS1554664-supplement-Sup_DataSet_4.xlsx-GO_MS_FB-Unnamed_79
Genes (89): AAK1, AKT1, ANK3, AP2A2, AQP1, ARHGAP28, ARL3, ARPC4, AVPR1A, BBOX1, BDKRB1, BIRC7, CABYR, CDK7, CFHR1, CHCHD1, CHGA, CHST1, CNOT6L, CNOT7, COBL, COP1, COX19, CPN1, CREB1, CRNKL1, CSNK1A1, DYRK1A, ERCC6, ETV2, EXO1, F2, FXYD2, GART, GATA5, GPR18, HCLS1, HOXB1, IL6ST, KCNA10, KCNJ2, KIF3B, KPNA2, KPTN, LCN2, LDLR, MAPK14, MARVELD2, MISP, MTMR4, MTSS2, NCOA7, NDUFS5, NKAIN1, NPM1, P2RX1, P4HB, PDE4B, PLK4, POLR2K, PON3, POP5, PREX1, PSPN, RAB23, RDX, RNF6, ROBO1, RPL24, RPS6KA5, SCN3B, SEC61B, SLC15A2, SLC2A13, SLC31A1, SNCA, SNRNP70, TAF13, TCF4, TENM3, TGFB1, TGFB2, TM7SF2, TOMM20, TRIAP1, TRIOBP, TRPM8, WRN, ZFP36L2

Column: NIHMS1554664-supplement-Sup_DataSet_4.xlsx-GO_MS_FB-Unnamed_80
Genes (86): ABCB1, ABCB9, ACVR1B, AKAP6, ALOX12, ANGPTL3, APOBR, APOE, ARPC1A, ATP1B1, ATP6V1G3, B3GNT4, BMP4, BTBD18, CASC3, CBR4, CDC6, CLU, CRABP2, CUL4A, CXCL13, CYP17A1, DHX35, DMTN, E2F4, ENAH, FAM162A, FES, FGD6, FKBP1A, FLAD1, FSCN3, GPR65, H2AC25, HAS2, HOXA1, INTS7, KDM4D, KLF7, LCMT2, MAPK1, MAPK14, MAPRE1, MCF2L, MLXIP, MYO5B, OAZ1, OTOA, OTOP1, PCDHA13, PCF11, PICK1, PLK2, PLXNA1, POLD4, POLR2J2, POLR3A, PRKN, PTPRZ1, RAB5C, RASA1, RASIP1, RERG, RHOT2, RNF24, SCN10A, SDC4, SLC12A4, SLC25A33, SLC40A1, SLC8A3, STIM1, STK38, STK4, SUMO1, TARDBP, TFDP1, TMCO6, TMEM217, TPH1, TRIM28, TRPC4AP, TTPA, TTR, UQCRFS1, YWHAH

Column: NIHMS1554664-supplement-Sup_DataSet_4.xlsx-GO_MS_FB-Unnamed_81
Genes (85): ACTR3C, AHCYL1, ATP2A1, ATP2B2, B3GNT8, BAX, BDKRB1, BMAL1, BOK, BTBD10, C2CD2L, CDC23, CDK1, CELF4, CEP131, CHGA, CHRND, CORO1A, CPSF2, CSNK2A1, DGAT1, DNAJB6, DPYS, DRD3, ELMO1, EPHA10, EPHA4, ETV2, EYA4, FDXR, FES, FGF18, FOXP1, G6PC2, GAB1, GTF2A1L, GTF2B, GTF2H5, HARS1, HIP1R, HPDL, INTS3, IP6K1, IRAG2, KCNH1, KCNS1, KPNB1, LPAR3, LYN, MCPH1, MTTP, MXD3, NTSR1, OR51E2, P4HA3, PALD1, PCDHGC3, PIK3CA, PLCG1, PLEKHG3, PML, PSKH1, PSMD14, PXN, RAD51B, RND2, RNF125, RUVBL1, S100A8, SAFB2, SGTA, SKP1, SLC44A2, SLC9B1, SP1, SPPL2A, TAF12, TNFSF9, TPM1, TRIOBP, TTK, TUT1, UTRN, WASF3, ZNF639

Column: NIHMS1554664-supplement-Sup_DataSet_4.xlsx-GO_MS_FB-Unnamed_82
Genes (83): ADNP, AQP2, ASCL5, ATP5F1A, BCL7B, BRK1, CACNA1D, CACNA2D1, CALM3, CCNH, CHRNA4, CPNE9, CTSZ, CYCS, DEAF1, DIS3L, DOK1, EDN3, EFHC1, EPM2AIP1, FANCI, FGA, FMNL1, FZR1, GNAO1, H1-10, HAUS6, HOXA5, HOXA7, HTRA2, HYOU1, IL6, KCNN3, KCTD21, LAMTOR3, LDLR, LEF1, MDFI, MED21, MIB1, MYH10, MYLK2, NPR1, NPTN, NUP155, NUP88, P4HB, PACSIN2, PARD6A, PARK7, PARP1, PCDHGC5, PDE4D, PDSS1, PIANP, PITPNA, PLN, PLOD2, POLE, POLR2C, POLR2M, PPARGC1A, PPP3CB, RAB3IP, RASGEF1B, RETREG1, RPN2, SLC12A5, SLC27A1, SLC9A1, SLC9B2, SOCS1, SOD1, SPTA1, TBC1D5, TET3, TMEFF2, TSEN34, ULK1, WASF2, WIPF3, ZBTB1, ZMIZ2

Column: NIHMS1554664-supplement-Sup_DataSet_4.xlsx-GO_MS_FB-Unnamed_83
Genes (83): ACSL6, AKAP9, ANGPT1, AP3B1, AP3B2, APBB3, APIP, APOC1, APP, ARAP1, ATP5MC3, AVP, B3GNT3, BCL6, BCR, CALM1, CHEK1, COBL, CORO2A, CREB3L1, CSNK1A1, CXCL6, CYP2U1, ECD, EGR2, ENDOG, EPPIN, ERCC5, ESPNL, FGB, FN1, GABBR2, GLRX, GOLGA4, GSK3A, GTF2A1L, GTF2H5, HCN3, HOXA6, ICAM1, ID2, IDO2, KCNK15, KCNK3, LIF, MANBA, MGRN1, MIEF2, MINPP1, NAP1L1, NCF1, NCOA2, NCOR2, NMNAT2, NR1H2, NTSR1, P3H1, PCDHGC4, PGM5, PITPNB, PLA2G2A, POLR2L, REM1, RHOB, RIOK3, RPL3, SERPINF2, SFTPA1, SH3GLB1, SLC17A5, SLC39A5, SLC45A2, ST3GAL4, SWAP70, TGFBR2, TICRR, TMPRSS3, TOP3A, TRMT61B, USB1, VPS37B, YWHAE, ZFYVE27

Column: NIHMS1554664-supplement-Sup_DataSet_4.xlsx-GO_MS_FB-Unnamed_84
Genes (81): ALKBH2, APC, ATP5PF, AVP, BHLHE41, BLOC1S6, CCZ1, CDC42EP1, CDC7, CEBPA, CNGA3, COX6C, CPAP, CPE, CPSF7, CPT1A, DCLK3, DNAJB9, DSCAM, ESRP2, ETS1, EVX1, FANCD2, FBXO31, FGFR4, FKBP1A, FOXP1, FZD1, GLI3, GPR18, GPX2, H1-0, HCK, HDAC2, HOXC13, HSPE1, KCND3, KCNK17, KPNA1, LHPP, NALCN, NCKAP1L, NOS1AP, NPR1, OBSCN, OSBPL1A, PCDHAC1, PDCD10, PDSS2, PEX14, PFN1, PHLDA2, PHLDB2, PLA2G2E, POP5, PPEF2, QARS1, RAD51B, RARA, RHCG, SAMD8, SEMA4D, SFRP2, SLC25A42, SLC27A1, SOS1, SPTBN4, STING1, STK24, SYNJ1, TENT5B, TF, TGFB1I1, TLR2, TMED7, TMEM33, TP53, TSPAN1, UBE2N, WDR91, ZFYVE21

Column: NIHMS1554664-supplement-Sup_DataSet_4.xlsx-GO_MS_FB-Unnamed_85
Genes (82): ALDOA, AP2A1, APOA5, ARHGAP27, ARID2, ATP5F1C, ATP6V1C1, BCAS3, BCO2, BRAF, BST1, C15orf62, C4BPA, CACNA1D, CARM1, CAV1, CHRNB2, CLTA, COBL, CORO1A, COX8A, DBNL, DLL4, DYSF, ECT2, EPHA4, ESRP1, EXT1, EZR, FGF14, FGF19, FLAD1, FSHB, GSTM2, GTF2H5, HACD1, HAS2, HAUS1, HNF1A, HOXC11, HTATIP2, IFNA2, IL9, JUP, KCNMB1, KDM3A, LHX2, MAPK3, MISP, MTMR4, NET1, NFE2, NUP85, PCDHA10, PIK3R1, POP7, PRKCD, PROCR, PROKR2, RMC1, RP1, RRS1, RUVBL2, SDCBP, SFRP2, SLC14A1, SLC25A41, SLC35B2, SLC6A4, SMG5, SMPDL3B, SNAPIN, SNN, STUB1, STX12, SUMO1, TESC, TMEM175, TSR1, USP6, WNT5A, XDH

Column: NIHMS1554664-supplement-Sup_DataSet_4.xlsx-GO_MS_FB-Unnamed_86
Genes (79): ADCYAP1, AKAP9, ALKBH2, APOA4, ARRB2, ARTN, ATF2, BATF3, BCL2, BRI3BP, CAMKV, CBFA2T3, CBLB, CDC50B, CDK4, CETN3, COX11, COX6A2, CYP3A4, DUSP3, DVL1, EGFR, EPHA1, FBXW8, FERMT1, GAD2, GCH1, HNRNPL, HTR2A, IFT46, ITGA11, KCNB1, KCNH6, KLHL22, LPA, LRP1, MAPKAPK3, MAT1A, MEOX2, MYLK2, NDUFV2, NFE2L2, NOP10, NPC1, NR0B2, P2RX7, PARVB, PCDHGB6, PCYT1A, PHF2, PHKB, PINK1, PLCG1, PPP1R2, PPP1R9B, PTPN1, PYCARD, RAC1, RBPJL, RBSN, RIC1, RPSA, SHANK1, SLC12A9, SLC37A3, SPRY1, STAT3, TCIRG1, TGFB2, TIPRL, TLK2, TMEM108, TNFSF14, TRMT10C, TSPYL1, TUBB4A, UBE2I, UCN, ZPR1

Column: NIHMS1554664-supplement-Sup_DataSet_4.xlsx-GO_MS_FB-Unnamed_87
Genes (80): APOA1, AQP4, ASPH, ATF4, ATP2A2, ATP5MC1, BAIAP2, BFAR, BTG2, CCT4, CECR2, CORO1A, CREB1, CYB5A, CYP3A7, DBNL, DDC, DIAPH1, DTL, DVL1, EIF4G1, EMILIN1, EPAS1, EPHA4, ERBB2, FEN1, FFAR2, FGF6, GATA3, GLDC, GLI3, GRIK4, HCK, HOOK2, IFITM3, IGFBP1, INIP, IRF1, IRS2, KLF4, LCAT, LMTK2, MLEC, MTARC1, MXD4, MYH1, MYH3, NIPBL, NUP98, OTX2, PAK1, PCDHGA5, PDE9A, PFKFB3, POLR3K, PPARG, PUS1, RAB11A, RAD54B, RANBP2, RARA, RASAL3, SEMA4A, SGK3, SHANK2, SKOR2, SLC2A8, SLC36A1, SLC8B1, SNRNP70, SNTA1, SOX4, SPPL3, SYBU, TBL3, TCF4, TDO2, TIPE3, UBA3, ZGPAT

Column: NIHMS1554664-supplement-Sup_DataSet_4.xlsx-GO_MS_FB-Unnamed_88
Genes (80): ACAD10, ADCY5, ADGRV1, AKT2, ALAD, APOC2, ATP6V0D1, BDNF, BLM, BMPR1A, BPIFB1, CALHM1, CCDC78, CDC42SE1, CDS1, CEMIP, CHRNA1, CLASRP, COX5A, COXFA4L3, CREB1, CYP11B1, DALRD3, DRAXIN, ESYT3, FEZ1, FLT1, FSHB, FXYD4, GCG, GPAT2, H2BC26, HDAC1, HES5, HOMER1, HOXA10, HSP90AB1, IFNAR1, INPP4B, INTS7, IRF1, KCNC1, KCNN4, KDM4E, KLF7, LHX2, LLGL1, LPIN3, MAGOHB, MYH3, MYO1G, NCOA3, NOS1, NPPA, NR5A1, OSM, OXT, PAK1, PCDH15, PCDHGA7, PDP2, PHKG1, POLR1D, PPP1CC, PSMD3, PTTG1, RAB5B, RAN, RIPK2, RNASE3, RNF40, SBDS, SLC12A4, SLC16A1, SLC4A10, SPRED1, STX17, SUMO1, TRIM67, UCN2

Column: NIHMS1554664-supplement-Sup_DataSet_4.xlsx-GO_MS_FB-Unnamed_89
Genes (79): ABI1, ACRBP, ADGRE2, AKAP6, ALKBH6, AMFR, ATP1B2, ATP5MG, ATP8A1, BARHL1, CASP3, CD34, CDK5, CDK5RAP3, CNOT12, CNPY2, CSF3R, CYGB, DCAF1, DLG2, DLG4, DMGDH, DSP, DUSP16, EPS8, ETAA1, FFAR2, FGF8, FRS2, FXYD5, GALNT3, GBP5, GCM1, GLRX5, H4C16, HERC1, IKBKB, INPPL1, ITGA9, ITGAV, KCNA6, KCNE3, KDM4C, KIAA0319, KLHL2, LANCL2, LPAR1, MAPK3, NADSYN1, NTRK1, PARK7, PCDHGA6, PEX11G, PLA2G4C, POLR2H, PPARD, PPP1CC, PRELID2, PTPMT1, REL, RHOB, RNASE6, RPP25, RRP7A, SASS6, SF3A2, SLC2A6, SLC30A4, SLITRK1, SMAD7, STK40, SUSD2, SYNC, TOP1, TRERF1, TRIM32, TSPAN2, UBE2B, ZNHIT6

Column: NIHMS1554664-supplement-Sup_DataSet_4.xlsx-GO_MS_FB-Unnamed_90
Genes (79): ABCA4, ADCY6, AHNAK, ALDH7A1, ALOX15, AP2A1, APAF1, APBA1, APLF, APOC4, ARHGEF11, ATM, ATP10A, BICD1, BMPR1B, CALR, CCR7, CENPW, CEP43, CNOT9, CRH, CTSC, DCAKD, DCLRE1A, FARSA, FBXW5, FOXF2, FRG1, FXYD3, HAMP, HTR2A, ID3, IFNG, ILK, KCNA5, KCNJ1, MAPK14, MARK1, MED20, NOVA2, NRP1, OPRD1, OSBPL11, OVOL2, OXA1L, PCDHGA8, PDE2A, PEMT, PFN1, POLR2G, POU4F2, PRIMPOL, PTK2B, PTPN22, PTPN5, PTPRS, RDX, RHOC, RPS19, SCN4B, SEC31A, SLC26A1, SLC33A2, SLC37A1, SLC9C2, SPECC1L, STK3, STOX1, TCP1, TRMT9B, TRPA1, TXNRD1, TXNRD2, UBE2W, UCN, VCAM1, VNN1, VPREB3, WBP2

Column: NIHMS1554664-supplement-Sup_DataSet_4.xlsx-GO_MS_FB-Unnamed_91
Genes (76): ACSF3, ACTR2, ADAM17, ANK2, ATP10A, ATP5PD, BRSK1, BTC, CAV2, CCRL2, CD81, CDH4, CENPF, CLU, CRK, CTNNB1, CYP4A22, DNAH11, DPP6, DST, DVL1, EGLN2, ENPP1, FMN2, GPHA2, GRIK2, GTF2B, GTF2H5, HMGA2, IPO13, ITGB3, ITGB7, KAT2A, KCNE1, KCNE4, KCNH4, KCNJ3, KLHL5, LRRK2, MAP4K1, MEGF8, MMP11, NAPB, NDUFA12, NIPAL2, NKX2-2, NME1, NOTCH2, NR1D1, NUP107, PARK7, PCDHGA10, PEX7, PGAP3, PHACTR2, PLAAT4, PLK2, PM20D1, POLR2I, RAC2, RUBCN, SCARB2, SGCG, SPRED1, SSTR4, TCF15, TENT2, TMC1, TNS2, TOP1, TRIOBP, TSEN34, TSEN54, UBR5, USP16, VAV3

Column: NIHMS1554664-supplement-Sup_DataSet_4.xlsx-GO_MS_FB-Unnamed_92
Genes (73): ABI2, AP5S1, ASCC1, BAG4, BMAL1, CACTIN, CAV1, CCDC78, CCR2, CD101, CDC50A, CDKN1B, CNOT12, CPSF6, CPTP, DCLRE1A, DHRS4, EMC10, EN2, ERCC2, EXOSC10, GATA3, GJB2, GJC1, GK2, HAAO, HBEGF, HNRNPH1, HSD11B2, IL2RA, IRF3, ITGAX, JPH1, KCNC3, KCNK13, LETM1, MAG, MARCHF1, MAX, MTOR, MYADM, NDUFA6, NHERF1, NKD2, OPRD1, PANX1, PARP10, PCDHGA11, PIAS4, PLAAT2, PLAGL2, PLVAP, POLG2, PPM1F, PPM1H, PRKCB, PRRT2, PTH, RAD9B, RPL5, SGCB, SLC15A2, SLC9A1, STK11, TERT, TJP1, TNFRSF10B, TTC28, TYW2, UCHL1, USO1, ZFYVE27, ZNF541

Column: NIHMS1554664-supplement-Sup_DataSet_4.xlsx-GO_MS_FB-Unnamed_93
Genes (74): APOC2, ATM, ATP5ME, BRAF, CBLL1, CCNF, CDA, CDK7, CEPT1, CGAS, CNGA4, COBL, COL6A3, CORO1C, COXFA4L2, CREB1, CYP11B2, DHTKD1, DMPK, DOCK7, DUSP16, EGF, EGFR, FBXO4, FGF1, FIBP, FOXL2NB, HEMK2, HNRNPUL1, HSPB1, ICAM1, IFNG, IFT20, INPP5D, IRF3, ISG20, ITGAV, KCNJ16, KIF5A, KLB, LAMTOR1, LEF1, LGALS3, MASP1, MTPN, NCALD, OMD, OTOGL, OTOP1, PCDHGB7, PIK3CA, PLK1, PPP1CB, PTK2B, PTRHD1, RALY, RSAD2, RTEL1, SEPTIN3, SH3BP1, SKAP1, SLC39A14, SLC8A1, SPARC, SRSF9, SUPT7L, SYVN1, TOMM20L, TRAK1, TRIM24, TRIP12, TSC1, TYW5, ZMIZ1

Column: NIHMS1554664-supplement-Sup_DataSet_4.xlsx-GO_MS_FB-Unnamed_94
Genes (71): ADIPOQ, AFAP1L2, AREG, ATP1A1, ATP1A4, CACNG8, CAV1, CHEK1, CLASP2, CRTC2, CXCR4, DDIT4, FBXO24, FGD4, GABRB3, GCGR, GIPC1, GJA1, GRIP1, HOXB6, HSPB1, IL2RA, JCHAIN, LIMK1, LPIN1, MAPK14, MARCHF5, MCM5, MELTF, MICAL1, NKX2-5, NR1D1, NUDT5, PCDHGA3, PCSK4, PDGFRB, PLD2, POLR2L, PPP1R13L, PPP2R1A, PRKAG1, PTPN6, PTRH1, RAD9A, RAP1B, SEC24B, SGMS2, SIX1, SLC24A2, SLC26A7, SLC33A1, SLC9B1, SS18L1, STK11, SUPV3L1, TAF12, TAX1BP3, TCF12, TCP1, TF, TNFSF10, TRIOBP, TRPV4, TSHB, TUSC3, TXNRD3, USP5, VRK3, WASF2, WDR19, XRCC4

Column: NIHMS1554664-supplement-Sup_DataSet_4.xlsx-GO_MS_FB-Unnamed_95
Genes (72): ABCE1, ACVR1C, ADH5, AP3S2, ARPC3, ATF4, AURKC, BAG2, BCL10, CCL24, CD63, CLTC, CNNM2, COX7B2, CRY2, CTNNA3, DMPK, DMTN, DOCK10, EHHADH, ELOVL7, ENG, ETS2, F2R, FAM20C, FOLR1, GLI3, GPR55, IARS1, IDH2, ILK, JPH4, KCNMA1, KCNN4, LTO1, MAP2K1, MCOLN2, MRPL23, MUS81, NAV2, NAXE, NECTIN2, NR5A1, NRG1, NT5DC3, OPA1, PAXIP1, PCDHA3, PDGFB, PEX6, PFN1, PICK1, PLAU, PNPLA8, POLL, PPP1R3G, PRPF31, PSTPIP1, RAD9A, RAP1A, ROBO2, SFTPD, SGK1, SLC9B2, SLMAP, SMARCA4, SORBS3, SPICE1, SRSF3, TLE3, UBE2R2, WDR24

Column: NIHMS1554664-supplement-Sup_DataSet_4.xlsx-GO_MS_FB-Unnamed_96
Genes (72): ARPC1B, ATP6V0E2, AXL, B9D1, BABAM2, BACH2, BBC3, CACNB2, CAPN3, CD86, CDK1, CDKN1A, COX6C, CPT1B, CSE1L, DOCK10, DYNC1I1, DYRK1B, E2F8, EGR2, EXO1, FBXW4, FXN, GLRX3, GNAI1, GPLD1, GRB2, IFNA6, IRF5, ITGA10, KCNH3, KCNS2, LAMTOR2, LHCGR, LIN7C, MAPT, MMP14, MYF5, MYL2, MYO1A, NEFH, PCDHGA9, PDLIM1, PDSS2, PIP4P2, PLOD3, POC1A, POLR2G, PPP1R3E, PRMT2, PWP2, RNF180, SCN5A, SCYL1, SEMG2, SH3BP5L, SLC39A6, SMPD2, SUGP1, SWAP70, TAOK2, TDP2, TGFB1, TMEM127, TRIM6, TSEN15, TXNRD1, UROS, UTS2R, VRK1, ZFHX3, ZYX

Column: NIHMS1554664-supplement-Sup_DataSet_4.xlsx-GO_MS_FB-Unnamed_97
Genes (70): ACTR3C, AJUBA, AKR1C4, AKT2, APP, ARHGAP1, ATP1A3, ATP6V1F, BUD31, CACNB3, CD58, CDKN1A, CHADL, CNIH3, CRY2, CTNNB1, CXCL16, CYP2C19, CYP4F2, DCLK2, DCSTAMP, DPYSL2, EYA3, FBXL15, FOXH1, GATA6, GIT1, HCN1, HMGA2, HOXD3, IFNA8, IL6, INS, KAT2A, KCNJ6, KCNMB4, LCP1, LEF1, LOXHD1, MAP9, MYL2, NCKAP1L, PCDHGB3, PIKFYVE, PNP, POLD4, POLR3D, PTPN11, QTRT1, RAB23, RAE1, RNF114, RNGTT, SCN10A, SEPTIN4, SHANK1, SHTN1, SLC9C1, SMPD4, SNX3, SOX4, ST14, STOML2, TGFB1, TRAF3, TRIM58, TULP1, TYW1, VAV3, VPS37A

Column: NIHMS1554664-supplement-Sup_DataSet_4.xlsx-GO_MS_FB-Unnamed_98
Genes (70): ACADL, ATP5F1C, BCL2, BMP4, CACNG7, CD46, CDC25B, COL1A1, COX8A, CSNK1A1, CSTF3, CYP4F12, EGR3, ENPP2, EPHA2, FBP1, GFAP, HACD1, HMBS, HOXD10, HSPA9, ISCA2, ITGA9, JAK1, KCNJ15, KCNK16, LGALS3, LIMK1, LRIF1, LSM5, MAST1, METTL21C, MGAM, MRNIP, NEURL1, NIN, NMNAT2, NRL, PCDHGA4, PFN1, PHACTR1, PREX1, PTP4A1, PTPN22, RAD9B, RALGPS1, RANBP3L, RPL19, RPL23, RUFY1, S100A9, SCN1B, SDHD, SEMG1, SLC22A8, SLC30A1, SLC9A5, STAT3, SYT2, TLR4, TP53, TRDN, TRIM46, TRIM6, TRPV2, UGP2, VDAC1, VDR, WNT4, ZNF354A

Column: NIHMS1554664-supplement-Sup_DataSet_4.xlsx-GO_MS_FB-Unnamed_99
Genes (68): ARHGEF39, ATP13A1, AZU1, BCR, CAP2, CBFA2T3, CHMP4C, CHRNB4, CIDEA, CLASP2, COX11, CUL2, ELAVL2, FBXO4, FYCO1, GPLD1, GRB2, GSK3A, HIF1AN, HOXA7, HOXD13, IFNA21, IL1B, KANK1, KCNB1, KCNK1, KCNK6, KIF3B, KRT8, LMO4, LRIT3, METTL6, NCLN, NPPC, OSMR, PCBD1, PECR, PFN1, PIK3CA, PIP5K1A, PLCG1, POLH, PPP1R9B, PPT1, PRPF19, RAB5A, RAC1, RAF1, RPL26, RYR1, SEMA4D, SGPL1, SIX4, SLC22A9, SLC25A22, SLC26A5, SLC30A2, SLC44A5, SOX9, SSTR1, ST20-MTHFS, TIMELESS, TMCO6, TOMM6, UBE2V2, UCN, UQCC3, WNT5A

Column: NIHMS1554664-supplement-Sup_DataSet_4.xlsx-GO_MS_FB-Unnamed_100
Genes (68): ACTA2, ADRA2A, AKAP5, ALKBH3, ATAD5, ATP2A1, CAB39, CBARP, CDH2, CDK6, CHRNB3, COX5A, CREG1, CYB5A, DENND4C, DOLPP1, EDN3, EGFR, ESR2, ETFRF1, EYA4, FOLR1, FXN, HAND1, ID1, IFT122, IL13, IL6, IRAG2, KCNE2, LEF1, MAPRE1, MITD1, NRL, NUDT21, NUP155, NUP85, OXSR1, PIK3CG, PMPCB, POLR1C, PRKAR1A, PRKAR1B, PSMD14, QTRT1, RAB13, RAD17, RAMP3, RELN, RPL38, SCP2, SETX, SHROOM1, SPEF1, TAF1L, TAF4, TBX1, TMEM67, TPH2, TRAF2, TRIM5, UBA52, UBE2S, UCN, VCAM1, VPS4A, WASF1, YWHAE

Column: NIHMS1554664-supplement-Sup_DataSet_4.xlsx-GO_MS_FB-Unnamed_101
Genes (66): ABHD2, ABRAXAS1, ACP2, AMBRA1, ANK3, ASPH, AVPR1A, BCL2L1, BCL6, BIN1, CAV1, CBFA2T3, CD1E, CD27, CHMP4B, CHRNA6, CHRNA9, COXFA4L3, CXCL6, CYP2S1, DEUP1, DHX40, DLC1, EGR2, FBXL20, FCGR1A, FGF1, FIG4, FRS3, GOLGA2, GPHN, GRK2, HAX1, HCK, HCLS1, HCN2, HDC, LAMTOR3, LRRC38, MAP3K10, MARS2, MECR, MED30, MYO1G, NDUFS3, OPA1, P2RX1, PDCL3, PGAM5, PHACTR2, PIK3CG, PIN1, PKN1, POLE, POU2F1, RPL23, SFTPD, SGCD, SLC4A5, SLC9A4, SPACA1, SSBP4, STIM1, SUN1, XPC, ZFP36L1

Column: NIHMS1554664-supplement-Sup_DataSet_4.xlsx-GO_MS_FB-Unnamed_102
Genes (67): ACTA1, ANGPTL8, ATP5MG, BHLHE41, BMPR2, BORCS5, BSCL2, C1QBP, CAV1, CAVIN4, CBLIF, CCDC62, CDK2, CEP295, CLDN4, CUL4A, CYP7A1, DCAF13, DOK4, EME1, EPM2A, FGF3, FOXB1, FXYD2, FZD4, GATA5, GLI1, GLIS2, GMPPB, GRXCR1, GYPC, HAO2, HIP1, HSPA8, HTR3B, IFI16, ILK, KCNT2, KPNA1, KRAS, MAPK15, MAPRE1, MARVELD2, MYF5, NPHP3, ODC1, PACRG, PCTP, PDGFB, PFN1, PGBD5, PLN, PLOD3, PRKAG2, RNF43, RRM1, SACK1D, SEC24D, SLC47A2, SNF8, SYTL2, TAF1A, TGFB1I1, TNKS, TRMT9B, TTC8, VAMP8

Column: NIHMS1554664-supplement-Sup_DataSet_4.xlsx-GO_MS_FB-Unnamed_103
Genes (64): ACADM, AKR1C3, APOE, ARRB2, BABAM2, CACNA1I, CDC42BPA, CEBPB, CNOT2, CST3, DBN1, DDX5, ECT2, ELOVL6, EPS8L2, FDXACB1, GALNTL6, GPR18, GRIK4, GTF2F2, HAX1, HCN4, HOXA3, IKZF4, INPP5J, IRAK2, ITPKA, KCNJ16, KCNJ9, KRT19, LIMK1, LPXN, MEOX2, NDEL1, NFATC1, NMNAT1, NSD1, PDCD10, PDE10A, PRKCG, RARA, RBBP8, RRS1, RYR2, SAT2, SIX1, SLC33A2, SLC37A4, SLC6A4, SLC9A9, SMO, SRR, STBD1, SUMO1, TET2, TMEM165, TNFRSF11A, TOPBP1, TRIM37, TRPV4, TSC1, TWF2, VPS11, VTI1A

Column: NIHMS1554664-supplement-Sup_DataSet_4.xlsx-GO_MS_FB-Unnamed_104
Genes (65): ABCD3, ARL6IP1, ASIC2, ATP1B2, ATP5PD, CALM1, CBL, CBLB, CD34, CD63, CDC25C, CTU2, EFNB2, EXOSC9, FAT4, FGF9, GYS2, HARBI1, HES6, ISLR2, ITGB1, KCND3, KCNK10, KRT1, LUC7L3, MAP1A, MAP2K2, MDFI, MTMR6, MYO10, MYOM1, NFE2L2, NFU1, NR0B2, NR1H2, NUP214, OTOS, PCLAF, PLCE1, POLG2, PPP2R5D, PRKN, PROM2, RAB14, RNF167, RNF168, RXRG, SLC1A1, SLC25A18, SLC6A3, SLC9C2, SNX9, SPHK1, SYNPO2L, TAF10, TGFBR1, TGOLN2, THBS1, TNNC1, TSPAN13, VAV1, VAV3, VPS28, WNT5A, XPNPEP3

Column: NIHMS1554664-supplement-Sup_DataSet_4.xlsx-GO_MS_FB-Unnamed_105
Genes (65): ABI2, ACTR3, ADRM1, AEN, AKAP9, ATP5ME, AZIN2, BARX1, BDKRB1, BLOC1S1, BMP4, BYSL, CD81, CDK5R1, CEP192, CH25H, CLCF1, CNOT11, CXCL12, DLG2, DUSP22, EFTUD2, EIF2AK3, EPHA4, EQTN, FAXDC2, GATC, GCK, HDGFL2, HSP90B1, IQGAP2, KATNAL1, KCNH5, LIMD1, LRRC52, MED31, NCBP2, NCOA3, NIPBL, NR1I3, OTOP3, PER2, PIN1, PLK1, PLPPR5, PLXNA1, POLD4, POLG2, PRKCB, PTPN22, QRSL1, RIC8B, RND2, RYR3, SAR1B, SH3BGR, SLC7A7, SNTB1, SQSTM1, SULF2, TESK1, TH, TK1, TRPM2, TTC21A

Column: NIHMS1554664-supplement-Sup_DataSet_4.xlsx-GO_MS_FB-Unnamed_106
Genes (64): AARSD1, ACTA2, BDNF, BDP1, CASP3, CCAR2, CD164, CD300LG, CDKN2AIP, CENPT, CHD6, CLDN8, CORO1A, CXCL12, DAB2, DNAJC27, DPAGT1, DYNLRB2, DYNLT1, EPS8, F12, FOXP1, FPGT-TNNI3K, FRG1, GOLGA2, H3-4, HAND1, HAX1, HIP1R, IL13, ITGAX, KCNF1, LIF, MAPK8, MAPT, MEIS2, MMP9, MYBBP1A, NDUFC2-KCTD14, NHERF1, NUP85, OTOP2, PAH, PARK7, PDE8B, PEX12, PLAU, PLPPR4, POLE, RASGEF1B, REN, RPS13, RSAD2, RSPH4A, SLC24A4, SLC44A3, SMAD3, SNTG2, SPRED2, SPTBN1, TMIE, TRPV1, TSEN54, ULK1

Column: NIHMS1554664-supplement-Sup_DataSet_4.xlsx-GO_MS_FB-Unnamed_107
Genes (64): ALDH9A1, APOA1, ATP6V0A2, AXIN1, BMPR1A, BOK, C2CD3, CCDC88A, CFHR5, CLCN3, CNOT9, CRIPTO, CYP4F11, DAG1, DCXR, DHCR7, DIAPH3, DONSON, EPB41L5, ESPN, EXD3, FDX2, FYCO1, GLRX3, GNS, GRHL1, GRID2, GTF3C5, HASPIN, HRH3, HVCN1, ITPKB, KCNJ3, MAK, MEGF11, NKX3-1, NRGN, PARD6A, PDE4D, PKD2L1, POLR2L, PPARGC1A, PPFIBP1, PSME3, PSPN, RNF19B, RPS15, SERPINF2, SLC12A6, SLC22A6, SLC33A1, SMO, SMURF2, SPIDR, TIAM2, TNFRSF11A, TRERF1, TRIM21, TTBK2, UBB, USH1G, USP47, WBP2, WNT5A

Column: NIHMS1554664-supplement-Sup_DataSet_4.xlsx-GO_MS_FB-Unnamed_108
Genes (62): ACVR1, ADCYAP1, ATP1A1, BTG2, CALCA, CDH23, CHMP4C, CNOT1, CNR1, CORO1C, COX7B2, COXFA4L2, CTNNB1, CYP4F22, DES, DGKZ, F2R, FANCM, FLOT2, GALNT11, GRB7, GRIA1, GRIA4, GRTP1, HYAL1, ITM2C, KIF5B, LDLRAP1, LPAR3, LPIN3, MAB21L1, MAP3K8, MBOAT2, MLPH, NCKAP1L, NDUFA7, NEDD9, NFKBIZ, NLGN1, NTSR1, P2RX1, PARP2, PLSCR3, PPARG, PPP2CA, PUM1, PYCARD, RAX, RCE1, RPAIN, S1PR1, SRSF7, SUCNR1, TBX1, TNFSF14, UBE2I, UCHL5, UCN2, WRN, WSB1, ZEB1, ZPR1

Column: NIHMS1554664-supplement-Sup_DataSet_4.xlsx-GO_MS_FB-Unnamed_109
Genes (62): ANKRD1, AQP1, ATP6V0C, ATP6V0E2, BTG1, CAMK1D, CASP9, CCP110, CEP120, CNNM4, CPSF4L, CYP7B1, DBH, DCAF1, DSCAM, EPO, ETS1, FGF23, FOXP1, GRIK3, GRM1, HSPA8, IKBIP, IQGAP1, KCNA10, LRRC51, MICU1, MYO7A, NAE1, NKAIN4, OPRM1, PAK1, PARK7, PFKFB4, PIP4P1, PLSCR1, POLR2A, PTGER4, RAB11A, RASGRP1, RPS6KB1, SEC13, SKP2, SLC26A5, SLC6A4, SNCA, SOS1, STAT3, TMEM259, TNFAIP1, TNFAIP3, TNS2, TRIM28, TRIM72, TRPV4, TTF1, UBQLN1, VASP, VAV1, WIPF1, XXYLT1, ZBED3

Column: NIHMS1554664-supplement-Sup_DataSet_4.xlsx-GO_MS_FB-Unnamed_110
Genes (62): ACTR2, ARPC3, ASIC2, ATF5, ATP1B1, ATP4B, ATP8A1, AVP, BRSK1, CAP2, CAPZA1, CBR4, CD1D, CHEK2, CRH, DAB2, EPB41L5, EPHA4, EVL, FABP4, FBXL5, FLRT3, GDPGP1, GRIK2, H1-0, HAP1, HAVCR2, HBB, HNF1A, HNRNPU, HRC, HSF1, HSPBP1, INSR, ITGB1, KRAS, LPIN1, MAP2K6, NECAP2, NR4A3, OPRD1, P4HTM, PIGG, PIK3R1, PLCH1, PLEC, PRPF19, RAB11A, RAN, RGS9, RPL23, SFRP1, SGSM2, SLC25A33, SLC9C1, SLITRK6, SYNPO, TRPM2, TRPV4, UBE2D3, VPS39, XRRA1

Column: NIHMS1554664-supplement-Sup_DataSet_4.xlsx-GO_MS_FB-Unnamed_111
Genes (61): ACAT2, APP, ARPC3, BCL2, CD8A, CDK7, CEACAM8, CHD3, CHRNA4, CNIH2, CNN3, CYP11B2, DCLK1, DOLK, DTX1, EDEM1, EHF, ERI2, EXOC2, FER, FFAR2, FKRP, GNB3, GRIN1, GTF2E1, HCN1, IFNA5, KCNH1, KLHL2, LDLRAP1, MAP3K10, MAP3K7, MAPK10, MPZ, NKX2-2, NR6A1, NRBP2, OIP5, P2RX1, PIKFYVE, PRKD1, ROR1, RPS13, RRM1, SF3B6, SIRPA, SLC36A3, SLC49A4, SMG7, SRD5A1, STMN2, SYNPO2, TADA3, TAOK1, TENT5C, TRIM67, UBXN6, UCP3, VAV1, WLS, YWHAE

Column: NIHMS1554664-supplement-Sup_DataSet_4.xlsx-GO_MS_FB-Unnamed_112
Genes (61): ACVR1, AGAP3, ALOXE3, ANKLE2, ARHGEF10, ASXL1, BHMT, CCL2, CCND1, CD2AP, CDK10, CDKN2A, CLIC5, CNTROB, COPG2, CORO1B, CSPP1, ENPEP, EPHX2, GABRA5, GRIA1, ID1, IL6R, KCNK5, KCNN3, KDM5B, KPTN, LATS1, MED7, MRNIP, NEDD9, NGF, NLRP12, NUP98, PAK1, PGAP1, PHF21A, POLR3C, PPARD, PPM1G, PRKN, PTPRO, RAB6A, RAD23B, RANGRF, RFWD3, RILP, SBDS, SERPINB6, SFN, SH3GL1, SHMT1, SLC2A4, SLC36A2, SNTA1, SRSF11, TEC, TRIM2, UCP2, VEZF1, VHL

Column: NIHMS1554664-supplement-Sup_DataSet_4.xlsx-GO_MS_FB-Unnamed_113
Genes (60): ABCC4, ADGRE2, AP3S1, ARTN, CALR, CCL8, CD3G, CEBPB, COX8A, COX8C, ECHDC2, EPAS1, ERCC2, FBXW7, FGF1, GABRA5, GOLGA4, GPR32, HCN3, HIPK3, HMGA2, IMPDH2, IPO13, IPO8, ITGAD, KCNV1, KLF4, MAGOHB, MAP2K6, MARCHF9, MBOAT4, MED28, MGMT, NAPG, NR1D1, NR5A1, OPRM1, OXT, PDCD6IP, PDE1A, PDZD7, PIWIL2, PLA2G7, PLEKHH2, POLR1D, PTH1R, RAF1, RC3H1, RHOD, ROCK2, SBK1, SKI, SPHK1, SYNM, TRIM32, TUBB4A, UVRAG, WDR81, ZEB1, ZNF385A

Column: NIHMS1554664-supplement-Sup_DataSet_4.xlsx-GO_MS_FB-Unnamed_114
Genes (60): ALOX12B, AP2M1, ATM, AURKC, BBS12, BCL2L1, BDNF, BMAL1, BRDT, CACNG1, CAV3, CD300LG, CD80, CDC73, CDK1, CNGA3, COXFA4, CPSF3, DBN1, ENAH, ENPP1, EPPIN, ERN1, ESPN, FARSA, FKBP15, FSD1, GTF2H1, IDE, IQSEC1, ITGB2, KCNC2, KLHL5, LATS2, LRRK2, MAP1LC3B, MT1X, NMU, NR5A2, NRP2, PAOX, PLCD4, PRKAA1, RAC1, RAC2, RARG, RPL26, SFTPC, SH3BGRL2, SH3PXD2B, SLC25A22, SMARCA4, SRSF9, TEKT3, TFAP2A, TIMM17A, USF1, WASF1, XCL1, YRDC

Column: NIHMS1554664-supplement-Sup_DataSet_4.xlsx-GO_MS_FB-Unnamed_115
Genes (61): ALOX15B, ANK2, ANXA2, AQP5, ARL6, BCL2, CCNH, CD3E, CD3G, CD93, CDKN1B, CHN1, CLIP3, CLU, COPG1, COX5A, CTNNAL1, DCLRE1A, DCTPP1, DPM3, DRD2, DTX4, ESR2, EXOSC4, FABP3, GALNS, GFRAL, GLE1, HOXB13, IL12A, IL2, INPP5K, IQGAP2, IRF4, ITGB1, KAT5, KCNJ4, KCTD13, MYO1G, NALCN, NEK2, NUMBL, P2RX2, PEA15, PKHD1, PLCL1, PTK7, PTPN22, RNF138, RNF6, SLC2A10, SORBS2, SPRED2, SRF, SRSF3, STX5, TCF21, THRB, UAP1L1, XCL2, YWHAE

Column: NIHMS1554664-supplement-Sup_DataSet_4.xlsx-GO_MS_FB-Unnamed_116
Genes (60): ABITRAM, ABRAXAS1, ARHGEF16, CALCA, CALR, CCNT1, CDH4, CEP135, CLN3, CYC1, DCLK1, DNAJC6, DSG1, ERBIN, FGD5, FGF14, FSD1, GCM1, GTF2H3, HNMT, IL18, IL6R, KCNMB1, KCNV2, KHDRBS2, MDFIC, MTPN, MYOCD, NSG1, NUP43, OTOG, PDPN, PEF1, PIK3CA, PKD2, POU4F2, PPM1E, PRIM1, PRKAR2A, PRPF19, PTK2B, RAP1B, RCC1, RCVRN, RHNO1, RMC1, RUFY2, RUNX1, S100A8, SEMA5A, SLC8A1, SLC9A8, SMG5, STAT5B, STK39, TANK, TH, TIAM2, TRAK1, UBQLN1

Column: NIHMS1554664-supplement-Sup_DataSet_4.xlsx-GO_MS_FB-Unnamed_117
Genes (59): AKIRIN2, AP3M1, BAIAP2, BLK, CALM1, CCNB1, CCT7, CHRNB2, CKAP5, CYP8B1, DNAH1, DNAJB6, DRD3, ENY2, EXT1, F2, FOXF2, FZD9, FZR1, GRM7, HMGCR, HSPA9, HTR2A, HYCC1, KCNG4, LEP, LGALS3, LYST, MSX2, MYOT, NCKIPSD, NPC1, NR3C2, NT5C1A, PAPSS2, PKNOX1, POU4F2, PRKAB1, PTPRB, QKI, RAD9A, RPL5, SATB2, SCN5A, SFTPB, SHC3, SHMT2, SLC12A9, SLC9A4, TAF4, TATDN3, TGFA, TOB1, TOPBP1, TRIM3, TRPV4, VANGL2, WASF2, WFS1

Column: NIHMS1554664-supplement-Sup_DataSet_4.xlsx-GO_MS_FB-Unnamed_118
Genes (58): ABI1, ACSL1, AKR1C2, ANXA2, ATP5PO, CAMK1, CAMK2G, CARF, CIB1, COBL, COL6A1, CORO1A, CRY2, CTBP2, DNAJB2, DRD2, E2F7, FICD, FTMT, FZD5, GATA5, GEN1, GIPC1, GPX1, GRIN2C, HOXB8, IGF2BP1, KAT5, KCNAB1, LAMP1, LRRK2, MAK, MATN2, MDM2, MTHFD1L, MTOR, MYL2, MYO6, NEK4, PLPPR5, PLS1, PRKAR2A, PRMT2, PRP4K, RERE, RNF141, SLC12A7, SLC9A9, SLIT2, SPPL2C, STIM2, TGFA, TGFB1, TMEM178A, TWIST1, UBR4, UTS2R, VAMP5

Column: NIHMS1554664-supplement-Sup_DataSet_4.xlsx-GO_MS_FB-Unnamed_119
Genes (60): ACADS, ACTC1, ACTR3, AGT, ATP1A1, BABAM1, BICD2, BIRC2, CAMK4, CCDC136, CCL24, CEMIP, CIDEB, COG3, CYP2R1, DAB2IP, FMN1, FXYD4, GALT, GNB3, GORAB, HOXB5, HRH2, IK, INSIG1, IRGM, IST1, ITGA5, KCNJ12, KCNK9, KHDRBS1, KIF18A, LEF1, LRP1, MAP3K10, MAPK14, MEI4, NABP1, NPM1, NPPA, NR4A2, NUCLEOLIN, P2RX3, PAK1, PCSK9, PGAP1, PIK3R1, PLK1, PLPPR4, PMF1, PRDM16, PTH, RFLNB, ROCK2, SFTPD, SGCZ, SLC18A2, SLC25A18, TRPM2, XRCC2

Column: NIHMS1554664-supplement-Sup_DataSet_4.xlsx-GO_MS_FB-Unnamed_120
Genes (61): ADORA1, ADRA2A, ALDH1A3, ANKRD13D, APAF1, ATG7, ATP5MGL, BCL10, BLOC1S4, C4BPA, CA2, CAB39, CARMIL2, CCDC62, CDC37, CDT1, CLK4, CLN3, COPB1, CRPPA, CTSK, CYP4F2, CYTIP, DAB2, DOK2, EFNA5, EPB41L5, EREG, ETV6, FES, FOXH1, FSCN3, FYTTD1, GTF2H5, HOXB3, HPCA, KAT7, KCNAB3, LHFPL5, LPCAT1, LYN, MED16, NCAM1, NET1, OTOP3, PANX1, PPARD, PPP6C, PRKN, S1PR2, SHANK1, STAC3, STK38, STXBP1, SWAP70, TANK, TLR4, TMED3, UBE4A, WNT5A, ZFP36L2

Column: NIHMS1554664-supplement-Sup_DataSet_4.xlsx-GO_MS_FB-Unnamed_121
Genes (57): AHNAK2, ARB2A, ATP6V1E2, AZIN1, B2M, C4BPB, CALCA, CBL, CD68, CEP63, CHL1, CHMP6, CILK1, CNGB3, CREG1, CXCR4, CYP4Z1, DAB2IP, DPM2, ECHS1, GRIP1, HACD4, HNRNPA2B1, HOXB1, IRF4, ITGA4, ITGB1, JPH1, KCNA6, LIAS, LIG1, LIG4, MAPT, MBP, MERTK, NF2, NFATC1, NRBP1, NTRK1, OTOP2, PAPOLB, PDPN, PLAC8, PLOD3, PLXNA1, PPP1R3C, PRKN, RFWD3, RILPL2, RXRA, SHANK2, SLC51A, SPRY2, TAF6L, TCF12, TXN, ZNF366

Column: NIHMS1554664-supplement-Sup_DataSet_4.xlsx-GO_MS_FB-Unnamed_122
Genes (57): ACTR3C, ADPRHL1, ANK3, ANP32B, AP1G1, ARAP1, ARPC5, ASIC1, ATP6V0A2, ATR, CCNC, CDK6, CEBPG, CHMP4A, CLDN19, CYP4F12, DBI, DCAF6, DDX60, DERL1, DUSP1, DYNC2H1, EGR2, FBXO3, FEM1B, FITM2, GLP1R, HEPACAM2, IL23R, IL6, KCNA7, KCNS3, KRT10, LAMP1, LRIG2, MAPT, MARCHF1, MTHFD1L, MYOCD, NODAL, NR1H2, POLR2J2, POR, PPP2CA, RNF114, RPS15, SDC4, SLC44A2, SLC7A11, SPTBN1, TAL1, TOR1A, TTL, UCN3, VAV3, VPS37D, WIPF3

Column: NIHMS1554664-supplement-Sup_DataSet_4.xlsx-GO_MS_FB-Unnamed_123
Genes (56): ACTG2, ACTR2, ACTR3, AKAP6, APTX, CALD1, CCND3, CD3D, COXFA4L2, CRADD, CRCP, CYP4X1, DMPK, DNAH6, DOCK2, DUSP4, ESPN, FHL2, GATA6, GORAB, GPAA1, IFNA21, IFT140, IVD, KCNJ11, KCNMB3, KCTD10, LIMK1, MERTK, MYC, NAPRT, NR5A1, PJVK, POPDC1, PRG3, PTN, RARA, REL, RYR1, SHTN1, SIGLEC9, SLC11A2, SLC38A9, SLC9B2, SNAI1, SRSF6, SST, SWI5, TAF7, TGFBR2, TIAM1, UBASH3B, USP21, USP4, WNT1, XRCC2

Column: NIHMS1554664-supplement-Sup_DataSet_4.xlsx-GO_MS_FB-Unnamed_124
Genes (56): AKT2, APAF1, ARPC2, ASIC5, ATP6V0C, ATP8B3, BLOC1S5, BRAF, CALR, CDK1, CLCN1, CLK2, CMTM3, CSE1L, CYP27B1, CYP4F3, ELOVL2, EVL, F2R, FPGT, GGA3, GHRL, GIPC1, GRXCR2, HBEGF, HDGF, HPGD, KCNG3, KCNJ1, LZTS2, MCOLN2, MLPH, NCBP2, NEUROD1, NR0B2, PLPPR3, PPP3CC, PRKCA, PRP4K, RGPD4, RIPK1, RND3, RNF8, SAMD8, SEMA4F, SHTN1, SOX4, SPTBN1, TEPSIN, TGFBR1, TMEM138, TP53, TRAT1, TRPV2, USP3, XPA

Column: NIHMS1554664-supplement-Sup_DataSet_4.xlsx-GO_MS_FB-Unnamed_125
Genes (55): ABCB9, ABHD3, ABHD6, APOE, ATP4B, BCAR3, BST2, CEACAM16, CLN3, CYP27C1, EPHX2, EVL, FBXO9, FGF8, FICD, FMNL2, FOXK2, GPNMB, GRB2, GRIK1, HMGCR, IL1B, IL7R, KANK1, KCNE4, LIAS, LIMD1, LRRK1, MYBBP1A, OBSL1, PTPN11, PTPN13, PYGO2, RANBP6, RNF144B, RPL11, RPL22, RTN4, RUNX1, RYR1, SEMA4D, SETMAR, SF3B6, SKAP1, SLC4A2, SLC9A9, TGFB1, THY1, TRAK2, TRPV1, TRPV4, TTK, UVRAG, WNT1, XPO5

Column: NIHMS1554664-supplement-Sup_DataSet_4.xlsx-GO_MS_FB-Unnamed_126
Genes (56): AGRP, APBB2, APOC1, AQP3, ARRB2, ATP1B1, BACH2, BLOC1S3, CACNG7, CASP1, CDKN1A, CLK4, CYP4A11, EFNB2, GPAT4, GRXCR1, H3-5, ITGA2, JAM2, KCNK13, KCNK3, KIAA0753, LAMA2, LILRB2, MYH2, NDUFC2, NFKBIZ, NPR3, NRIP1, PFN3, PITX2, PLCL2, POLR2M, PRKG2, RAC1, RAPGEF6, RBBP6, RFX5, RHOU, ROR2, RPAP2, RPL23, S100A10, SF3B1, SLC2A4, SLC36A3, SMC3, SREBF2, TACR1, TAF8, TESK1, THBD, TRIAP1, VDR, WBP2, WLS
